Gene lists read by software from the paper's tables and supplementary files (Rummagene). Names were converted to human gene symbols, whatever the organism studied; row order is not kept.

Genes (7): ABL1, BCL2L1, BCR, CD4, CDKN1A, EPHB2, MTOR
Column: medscimonit-24-4305.nxml--Gene
Caption: the top 3 traditional Chinese medicine components in each protein group, as shown in **Table 8**  The ranking top three traditional chinese medicine components in each protein groupABL14 (N-phenyl-2-naphthylamine)3 (Isoindigo)BCL2L11 (Isdirubin)BCR5 (β-sitosterol)CD47 (Qigdainone)CDKN1A2 (Indigo)EPHB26 (Tryptan-thren)FRAP1JAK28 (Isatin)JUNMAPK3MAPK8MAPK14MYC*PARP1PIK3CASRCSTAT3TNFSF13TP53

Genes (6): JAK2, JUN, MAPK14, MAPK3, MAPK8, MYC
Column: medscimonit-24-4305.nxml--Gene_1

Genes (6): PARP1, PIK3CA, SRC, STAT3, TNFSF13, TP53
Column: medscimonit-24-4305.nxml--Gene_2

Genes (9): ANPEP, CDKN1A, FUT4, IDH1, JUNB, MME, NTRK1, RPS6KB1, STAT3
Column: medscimonit-24-4305.nxml--Gene_3

Genes (11): APAF1, BCL2L1, DOK2, FYN, IDH2, KBTBD11, LYN, MPL, NUDCD1, SIGLEC8, STAT5A
Column: medscimonit-24-4305.nxml--Gene_4

Genes (10): AQP5, BCR, EBAG9, IFNA1, KIT, MAP2K7, MTHFR, PCBP2, SIRT1, TET2
Column: medscimonit-24-4305.nxml--Gene_5

Genes (8): ASXL1, CBL, EXOSC5, HMGA2, MUC1, PDCD5, SOCS3, TP53
Column: medscimonit-24-4305.nxml--Gene_6

Genes (19): ABL1, BCL2L1, BCR, CD4, CDKN1A, EPHB2, JAK2, JUN, MAPK14, MAPK3, MAPK8, MTOR, MYC, PARP1, PIK3CA, SRC, STAT3, TNFSF13, TP53
Column: medscimonit-24-4305.nxml--Key_proteins

Paper: PMC6049014
